Paper: PMC13736670 (part 2 of 2)
Gene lists read by software from the paper's tables and supplementary files (Rummagene). Names were converted to human gene symbols, whatever the organism studied; row order is not kept.

Column: 41598_2026_64158_MOESM6_ESM.xlsx-Fig_2J_-_Upstream_Regulators-Upstream_Regulator
Genes (1553): ABCA1 ABCA4 ABCB6 ABCB7 ABCC8 ABCG2 ABL2 ABLIM1 ABLIM2 ABLIM3 ABR ACACA ACACB ACADM ACADS ACAT1 ACE ACHE ACKR3 ACLY ACO1 ACOT8 ACOX1 ACSL4 ACTG1 ACTN4 ACVRL1 ADAM10 ADAM12 ADAM17 ADAMTS12 ADAMTSL2 ADAR ADCYAP1 ADGRE2 ADGRG3 ADH1B ADH5 ADIPOQ ADIPOR1 ADM ADORA2A ADRB1 ADRB2 AFF4 AGMAT AGPAT2 AGRP AGT AGTR1 AGTRAP AHR AIM2 AK1 AK4 AKAP11 AKR1C1 AKT1 AKT3 ALB ALDH2 ALDOC ALKBH5 ALOX5 ALS2 AMPH ANGPT2 ANKRD27 ANO1 ANTXR2 ANXA2 AP1M1 APAF1 APBA3 APBB1 APC APEX1 API5 APOA1 APOA2 APOB APOC3 APOE APP AQP1 AR ARAP1 ARG1 ARHGAP25 ARHGAP26 ARHGAP32 ARHGEF12 ARHGEF25 ARHGEF3 ARID1A ARNT ARNT2 ARSB ASB9 ASH2L ASPNAT ASXL1 ASXL2 ATF1 ATF3 ATF4 ATF6 ATG2B ATG5 ATG7 ATM ATN1 ATP2A1 ATP2B2 ATP5F1B ATP5F1D ATP5IF1 ATP6V1A ATP6V1B1 ATP6V1B2 ATP6V1C2 ATP6V1E1 ATP7B ATRX ATXN2 AURKA AZGP1 B4GALNT1 BACE1 BACH1 BAG1 BAG3 BANF1 BBS2 BBS4 BCAP31 BCKDHA BCKDK BCL6 BCOR BDNF BHLHE40 BID BIRC5 BLACAT1 BMAL1 BMP1 BMP10 BMP7 BMPR2 BNIP3L BRAF BRCA1 BRD2 BRD4 BRD7 BSCL2 BSG BTC BUD31 C1QA C1QBP C2 C3 C3AR1 CA1 CA4 CA9 CACNA1C CADM2 CALCA CALR CAMKK2 CAMSAP1 CAND1 CAPN2 CAPN3 CARM1 CASR CAT CAV1 CBS CBX3 CCDC12 CCDC134 CCDC3 CCL5 CCM2 CCNC CCR2 CCT3 CCT4 CD274 CD276 CD28 CD2AP CD300LF CD36 CD38 CD40 CD40LG CD44 CDC42 CDC42BPB CDCA8 CDH1 CDK6 CDK9 CDKL3 CDKN1A CDKN1B CDKN2A CDKN2AIP CDKN2B CEACAM1 CEBPA CEBPB CEBPD CELA1 CENPN CETP CFB CFI CFL1 CFTR CGA CGAS CHCHD10 CHCHD3 CHCHD5 CHD8 CHEK2 CHGA CHI3L1 CHKB CHLSN CHM CHMP6 CHUK CIDEC CIP2A CKB CLCA2 CLCN5 CLDN7 CLEC11A CLIC1 CLIC4 CLK3 CLOCK CLPB CLPP CLU CLUH CMAS CMTM3 CNBP CNGA3 CNGB3 CNOT7 CNR1 CNTF COL10A1 COL11A1 COL18A1 COL4A3 COL4A5 COL5A1 COL6A1 COLQ COMMD1 COPS5 COPS6 COPS7B COX6A2 COXFA4 CPE CPT1B CPT1C CR1L CREB1 CREB3 CREB3L3 CREBBP CREM CRP CRTC2 CRTC3 CSDE1 CSF1 CSN2 CSNK1A1 CST5 CTBP1 CTDSP1 CTF1 CTHRC1 CTNNA1 CTNNB1 CTNS CTSD CTSH CUEDC2 CUL4B CX3CL1 CXCL12 CXCL8 CXCR4 CYB561A3 CYP19A1 CYP27A1 CYP7B1 DAAM1 DARS2 DAXX DBF4B DBT DCX DDX18 DDX21 DDX3X DDX5 DEGS1 DGAT1 DGUOK DHCR24 DHRS7 DHX9 DIDO1 DIS3L2 DKC1 DMD DMRT1 DNAJA4 DNAJB11 DNAJB6 DNAJC3 DNM1L DNMT1 DNMT3A DNMT3B DOCK1 DOCK8 DOHH DOT1L DPH1 DPH2 DPH5 DRC2 DUSP1 DUSP4 DYSF E2F1 E2F4 EAF2 EBF1 EDN1 EDNRB EEF1G EEF2K EFEMP1 EGF EGFR EGLN3 EGR1 EGR2 EGR3 EHD4 EHHADH EHMT1 EHMT2 EID1 EIF2AK2 EIF2AK4 EIF2B2 EIF2B5 EIF3A EIF3M EIF4E EIF4EBP1 EIF6 ELANE ELAVL1 ELF4 ELK1 ELOC ELOVL3 ELOVL5 ENDOG EP300 EPAS1 EPC1 EPN3 EPO EPRS1 ERBB2 ERBB3 ERBB4 ERCC4 ERG ERN1 ERRFI1 ESR1 ESR2 ESRP2 ESRRA ESRRG ETNPPL ETS1 ETV4 ETV5 EXOC5 EXOC8 EXOSC10 EXT1 F2 F2R F3 FA2H FAAH FADS1 FADS2 FAM117B FAM120A FAM120B FAM3B FAM3C FAN1 FANCD2 FAR1 FARP2 FAS FASN FBLIM1 FBXO2 FBXO32 FBXW7 FCGR2A FCHSD2 FDX1 FDX2 FDXR FGF1 FGF10 FGF16 FGF19 FGF2 FGF21 FGF7 FGF8 FGFR1 FGFR3 FGFR4 FH FHIT FHL2 FIBP FICD FKRP FLCN FLOT1 FLT1 FLVCR1 FMO3 FMOD FMR1 FN1 FOLR1 FOS FOXA1 FOXA2 FOXA3 FOXC2 FOXD2 FOXF2 FOXK1 FOXM1 FOXO1 FOXO3 FOXO4 FOXP3 FOXP4 FOXQ1 FREY1 FSCN1 FST FSTL1 FTH1 FTMT FTO FUS FUT8 FXN FZD7 G3BP2 G6PC1 GABARAP GABARAPL1 GABARAPL2 GADD45G GAK GAL3ST1 GALC GAMT GAPDH GAST GATA1 GATA4 GATA6 GBP2 GCG GCH1 GCK GDF2 GDNF GFAP GFPT2 GH1 GHRL GIMAP5 GLDC GLI1 GLIPR2 GNA12 GNA14 GNA15 GNRH2 GOLM1 GPAT4 GPBAR1 GPD1 GPI GPR151 GPX4 GPX5 GRIN1 GRIN2A GRN GRSF1 GSR GSTO1 GSTT1 GTF2I GUCY1B1 GYS2 GZMK H1-1 H1-2 H1-6 H2AX HADH HADHA HAVCR1 HAX1 HBEGF HBP1 HDAC1 HDAC3 HDAC5 HDAC8 HECTD2 HEXIM1 HFE HGF HIBCH HIC1 HIF1A HIF1AN HILPDA HJURP HK2 HMGA1 HMGA2 HMGN1 HMGN3 HMGN5 HMMR HMOX2 HNF1A HNF1B HNF4A HNF4G HNRNPA1 HNRNPA2B1 HNRNPH1 HNRNPH3 HNRNPU HOXA10 HOXA4 HPN HRAS HRH3 HSD11B1 HSD17B4 HSF1 HSF2 HSF4 HSP90B1 HSPA5 HSPA9 HSPB7 HSPB8 HSPD1 HTR1A HTT HUNK HUWE1 HVCN1 IAPP ICMT ID1 IDH1 IDH2 IFI30 IFNA2 IFNAR1 IFNB1 IFNG IFNGR1 IFNL4 IFT88 IGF1 IGF1R IGF2BP1 IGFBP5 IGHMBP2 IKBKB IKBKE IKBKG IL10RA IL13 IL15 IL17A IL1A IL1B IL2 IL20 IL27 IL2RG IL3 IL33 IL4 IL5 IL6 IL6ST IL9 ILF2 ILF3 ILK IMMT INHBE INPP5D INS INSIG1 INSIG2 INSL5 INSR IPMK IREB2 IRF1 IRF2 IRF2BP2 IRF3 IRF4 IRF5 IRF7 IRGM IRS1 IRS2 ISCU ISG15 ITGA1 ITGA3 ITGA6 ITGAV ITGB1 ITGB2 ITGB4 ITGB5 ITIH1 ITIH2 ITPR3 JAK1 JAK2 JARID2 JUN JUNB JUND KALRN KAT2A KAT2B KAT5 KCNE3 KDELR1 KDM1A KDM4B KDM4C KDM5A KDM6A KDM8 KDR KHDRBS2 KIF15 KIF22 KITLG KL KLF11 KLF15 KLF17 KLF3 KLF4 KLF5 KLF6 KLF7 KMT2D KNG1 KPNA1 KPNA2 KRAS KREMEN2 KRIT1 L1CAM L2HGDH LAMA4 LAMC1 LAMP2 LAMTOR1 LARP1 LCAT LCN2 LCP1 LDB1 LDHA LDHB LDLR LEP LEPR LGALS1 LGALS3 LGR5 LIF LILRB2 LIN28A LIN28B LIPA LIPC LIPE LMNA LMNB1 LMO2 LONP1 LOXL2 LPCAT3 LPIN1 LPL LRP1 LRP6 LRP8 LRRK2 LTBP2 LTBR MACC1 MACF1 MACROH2A1 MAFA MAFB MAGI3 MANF MAP2 MAP2K1 MAP2K7 MAP3K12 MAP3K14 MAP3K4 MAP3K8 MAP4K3 MAP4K4 MAPK1 MAPK14 MAPK6 MAPK7 MAPK9 MAPT MASTL MAT1A MAX MBD1 MBD2 MBOAT7 MBTPS1 MBTPS2 MC4R MCAM MCF2L MCOLN1 MDC1 MDK MECP2 MED1 MED13 MED16 MED20 MEDAG MEF2A MEF2B MEF2C MEF2D MELK MET METRNL METTL1 METTL14 METTL3 METTL5 MEX3A MFN1 MGA MGLL MGP MIA2 MICALL2 MIEF2 MIMS1 MITF MKKS MKNK1 MLIP MLX MLXIPL MMP11 MMP12 MMP14 MMP2 MMP3 MMP9 MNT MOGAT1 MPG MPV17L MRPS5 MRTFA MRTFB MSH2 MTA2 MTBP MTDH MTHFD2 MTOR MTTP MUC1 MUC4 MXD1 MYB MYBL2 MYC MYCBP MYCL MYCN MYD88 MYF6 MYH3 MYH9 MYL2 MYO1B MYO1C MYO5A MYOC MYOD1 MYSM1 MZF1 NAA10 NACC1 NAE1 NAGLU NAMPT NBR1 NCAM1 NCAPG NCEH1 NCF1 NCK1 NCKAP1L NCOA1 NCOA2 NCOA3 NCOA4 NCOR1 NCOR2 NCSTN NDRG2 NDRG3 NDUFS1 NEDD4 NEDD8 NEDD9 NEUROG1 NEUROG3 NF1 NFAT5 NFE2L1 NFE2L2 NFE2L3 NFIC NFIX NFKB1 NFKBIA NFU1 NFYA NFYB NFYC NGF NID1 NKX2-1 NKX2-3 NLRP3 NLRX1 NNMT NONO NOS2 NOTCH1 NOTCH3 NOX4 NPAS2 NPC1 NPPB NPY NQO1 NR0B1 NR0B2 NR1D1 NR1D2 NR1H2 NR1H3 NR1H4 NR1I2 NR1I3 NR2C2 NR2F1 NR2F2 NR3C1 NR3C2 NR4A1 NR5A2 NRAS NRF1 NRG1 NRG2 NRG4 NRIP1 NRP1 NSD3 NSG1 NSRP1 NTRK1 NUBP1 NUCLEOLIN NUDC NUDCD3 NUP98 OGA OGDH OGDHL OGT OMA1 ONECUT1 ONECUT2 OPRM1 OR10J5 ORAI1 OSBPL8 OSM OSMR OTC OVOL2 OXT P2RX7 P4HB PABPC1 PACS1 PACSIN2 PADI2 PAFAH1B2 PAFAH1B3 PAFAH2 PAK2 PAK4 PALMD PARK7 PAWR PAX3 PAX4 PAX5 PAXIP1 PBK PBRM1 PC PCK1 PCNT PCSK9 PDCD10 PDE6B PDGFRB PDIA6 PDX1 PEAR1 PEBP1 PEMT PERM1 PEX5 PFKFB4 PFN1 PGK1 PGR PHIP PHLPP2 PI4KB PIAS3 PIEZO1 PIK3C3 PIK3CD PIK3CG PIK3R1 PIM1 PIMREG PITHD1 PITPNB PITX2 PKD1 PKIA PKM PLA2R1 PLAU PLAUR PLCB1 PLCG2 PLEKHH2 PLG PLIN1 PLIN2 PLIN5 PLK1 PLN PLPP3 PLRG1 PLXDC2 PML PNPLA2 PNPLA8 POLD4 POLDIP2 POLDIP3 POLG POLK POLR2A POLR3G POR POU2AF1 POU2F1 POU2F2 PPA2 PPARA PPARD PPARG PPARGC1A PPARGC1B PPBP PPP1R35 PPP1R3A PPP1R9B PPP2CA PPP2R5E PPP3CA PRDM1 PRDX6 PREX1 PRKAA1 PRKAA2 PRKAG3 PRKAR1A PRKCA PRKCI PRKCZ PRKDC PRKG1 PRKN PRL PRMT1 PRMT3 PRMT5 PRNP PROC PROM1 PRPH PRR11 PRR13 PRSS1 PSEN1 PSEN2 PSMB9 PSMD10 PSME2 PSME3 PTAFR PTBP1 PTBP3 PTEN PTGER3 PTGES PTGS2 PTH PTHLH PTK2 PTK7 PTN PTP4A1 PTPA PTPN2 PTPN23 PTPN6 PTPRA QKI RAB11FIP4 RAB12 RAB2A RABIF RAC1 RAC2 RAD21L1 RAD51 RAF1 RAMP3 RANBP2 RANBP3L RAPGEF4 RARA RARB RASSF1 RB1 RBBP4 RBM14 RBM20 RBM39 RBM47 RBM5 RBMS1 RC3H1 RCE1 RCN3 RECQL RECQL4 REL RELA RET RETN REXO4 RFC2 RFX6 RGCC RGL1 RGS2 RGS5 RHEB RHO RHOA RHOC RHOJ RHOU RHPN2 RICTOR RIGI RIPK1 RIPK2 RIPOR3 RLIM RLN1 RNASEH2A RNF10 RNF5 ROCK2 ROR1 ROR2 RORA RORC RPL11 RPL13A RPL9 RPS15 RPS19 RPS4Y1 RPSA RPTOR RRAD RRAS RRAS2 RRM2 RRP1B RTN4 RUBCN RUNX1 RXRA RXRB RXRG RYBP RYR1 S100A10 S100A16 S100A4 S100P SACK1A SALL4 SAMD8 SAR1A SAR1B SAT1 SCAP SCARB1 SCD SCG2 SCN1A SDCBP SDHB SEC63 SELENOH SELENOI SELENOS SEMA3A SEMA7A SENP2 SENP3 SEPTIN11 SEPTIN5 SERPINA1 SERPINB5 SERPINC1 SERPINF1 SERTAD2 SESN2 SETD2 SFRP1 SFTPC SGF29 SGMS2 SGPL1 SGPP2 SH2D1A SHBG SIAH1 SIAH2 SIK1 SIM1 SIN3A SINHCAF SIRT1 SIRT2 SIRT3 SIRT6 SIX1 SIX2 SKA3 SKIC2 SKIL SLC12A5 SLC13A1 SLC15A4 SLC16A2 SLC19A1 SLC1A5 SLC22A5 SLC25A10 SLC25A13 SLC26A1 SLC27A2 SLC2A1 SLC2A3 SLC2A5 SLC39A14 SLC39A8 SLC40A1 SLC4A4 SLC5A5 SLC9A1 SLC9A3 SLC9A9 SLCO1C1 SMAD2 SMAD3 SMAD7 SMARCA2 SMARCA4 SMARCAL1 SMARCB1 SMC1B SMOC2 SMTNL1 SMYD1 SNAI1 SNCA SOAT1 SOCS1 SOD1 SOD2 SORL1 SOST SOX10 SOX11 SOX4 SP1 SP2 SP3 SPARC SPEN SPHK2 SPI1 SPNS2 SPOP SPP1 SPRING1 SPRY2 SPRY4 SPTBN1 SPTLC2 SQSTM1 SRC SRD5A1 SREBF1 SREBF2 SRF SRM SRSF1 SRSF2 ST6GALNAC1 ST8SIA1 STAG3 STAT1 STAT3 STAT4 STAT5A STAT5B STAT6 STIM1 STK11 STK24 STK25 STK36 STOX1 STUB1 STX7 STXBP3 SUCNR1 SULT1C2 SULT1E1 SUMO1 SURF1 SYNCRIP SYT11 SYVN1 TAF1D TAF4 TAFAZZIN TALDO1 TARDBP TBC1D16 TBP TBX19 TCF3 TCF4 TCF7L2 TCOF1 TCTN1 TEAD1 TEAD4 TEK TET1 TET2 TET3 TF TFAM TFAP2A TFAP2C TFE3 TFEC TFRC TGFA TGFB1 TGFB2 TGFB3 TGFBI TGFBR2 TGIF2 TH THAP11 THBS1 THBS2 THBS4 THEM6 THRA THRB THRSP THY1 TIA1 TIAM1 TIGAR TIMELESS TK1 TLE3 TLN1 TLN2 TLR3 TLR4 TMEM139 TMEM43 TMPRSS6 TNF TNFAIP6 TNFSF10 TNIK TNNT2 TNS1 TNS4 TOP2B TOR1A TOR1AIP1 TP53 TP63 TP73 TPH1 TPM1 TRAF7 TRAIP TRAP1 TRAPPC1 TREM2 TREX1 TRIB1 TRIB3 TRIM2 TRIM21 TRIM22 TRIM24 TRIM31 TRIM72 TRIO TRNAU1AP TRPC4AP TRPM2 TRPM8 TRPV4 TSC1 TSC2 TSPO TTC7A TTPA TUB TUBA1A TUBB4A TUFT1 TWF2 TWIST1 TWIST2 TXN TXNDC5 TXNIP TXNRD1 TYK2 TYSND1 UACA UBA1 UBA3 UBAP1 UBD UBE2O UBQLN1 UBQLN2 UCHL1 UCN3 UCP1 UCP2 ULK3 UMOD UPP1 UQCC3 USF1 USF2 USP10 USP14 USP21 USP22 USP24 USP29 USP38 USP47 USP8 VANGL1 VARS1 VAV2 VAV3 VCAN VCP VDR VEGFA VEGFB VHL VPS18 VPS25 VPS26B VPS29 VWF WASHC1 WDFY2 WDR4 WDR73 WIPI2 WNT10B WNT16 WNT2B WNT3A WNT5A WNT5B WRN WT1 WTAP WWTR1 XBP1 XRCC2 XRCC5 XRCC6 YAP1 YES1 YTHDC1 YWHAB YWHAG YWHAZ YY1 ZBED1 ZBTB20 ZBTB22 ZBTB33 ZBTB7A ZC3H11A ZC3H12A ZC3H13 ZDHHC3 ZEB1 ZFHX3 ZFYVE28 ZNF106 ZNF148 ZNF202 ZNF224 ZNF277 ZNF398 ZNF652 ZNF746
